Paper: PMC7411253
Source: Rummagene, which extracts columns of genes from supplementary tables. Genes are given as human symbols even where the study used another organism, and not in the table's order.

Column: fonc-10-01259.nxml--Gene
Caption: targeting 382 cancer-relevant genes, but no actionable driver mutations were detected in any sample (**Table 1**)  Genetic alterations identified by NGS in the patient's FFPE and liquid biopsy samplesARID1ASTAT3TP53-BRCA1CTNNB1EML4-ALK (E6:A20)
Genes (5): STAT3 BRCA1 CTNNB1 ARID1A TP53
